Paper: PMC7582519
Gene lists read by software from the paper's tables and supplementary files (Rummagene). Names were converted to human gene symbols, whatever the organism studied; row order is not kept.

Column: ijms-21-07265.nxml--GENE
Genes (8): ABCA1, ABCG1, AGER, IPO8, JAK2, NFKB1, NOX4, SCD
